Paper: PMC7260947
Gene lists read by software from the paper's tables and supplementary files (Rummagene). Names were converted to human gene symbols, whatever the organism studied; row order is not kept.

Column: pnas.1912355117.sd02.xlsx-Sheet1-1185_common_genes_in_D_E_genes_KD_and_AcAPE1_ACOGG1_G4
Genes (1157): ABCA1, ABCA8, ABCC1, ABCC3, ABCC6, ABHD12, ABR, ACADVL, ACLY, ACMSD, ACOX1, ACSF3, ACSS1, ACSS3, ACTR2, ACVR1, ACYP2, ADAM12, ADAM19, ADAM9, ADCY1, ADCY3, ADCY5, ADCY9, ADGRB3, ADGRF3, ADGRG5, ADGRL2, ADH6, ADORA1, ADORA2B, AEN, AGFG2, AHCYL2, AHNAK, AHNAK2, AKAP1, AKAP6, AKR1B1, AKR1B10, AKR1C1, ALDH18A1, ALDH1A1, ALDH5A1, ALKBH3, ALMS1, AMBRA1, AMFR, ANAPC7, ANG, ANGPT1, ANKRD11, ANKRD33B, ANP32A, ANTXR1, ANXA1, ANXA10, ANXA13, AOPEP, APBB2, APOH, APPBP2, AQP3, ARFGEF2, ARHGAP23, ARHGAP27, ARHGAP33, ARHGEF10, ARHGEF11, ARHGEF3, ARID1B, ARNT2, ARPC2, ARRB2, ARSB, ASAP2, ASMTL, ASPH, ATG13, ATG16L2, ATOH8, ATP1B3, ATP2B1, ATP2B4, ATP6V0A1, ATP6V0E1, ATP6V1A, ATP6V1E2, ATP6V1H, ATP8B4, ATXN7L1, AVEN, AXL, AZIN1, B4GALNT3, B4GALT4, B4GALT5, B9D1, BACH1, BATF3, BAZ1B, BBC3, BBX, BCAM, BCAS3, BCCIP, BCHE, BCKDHB, BCL3, BCL7C, BCL9, BCORL1, BICDL1, BIN2, BLCAP, BLM, BMAL2, BMP6, BMPR1B, BOC, BPGM, BPNT2, BRSK2, BTG2, C12orf75, C15orf40, C17orf67, C2orf81, C3, C4BPA, C5AR1, C9orf152, CA11, CA9, CAB39, CACNG4, CACNG6, CADM4, CALCB, CALY, CAMK1D, CAMKK1, CAMKMT, CAPG, CARS1, CASK, CAST, CASZ1, CAVIN1, CCDC184, CCDC198, CCDC91, CCND3, CCNG2, CCNK, CCNY, CCT7, CD14, CD302, CD44, CD55, CD82, CD9, CDC42BPG, CDC42EP5, CDC6, CDCA7, CDCA7L, CDK13, CDS2, CDYL, CEACAM5, CEACAM6, CEACAM7, CEBPG, CEBPZ, CELSR1, CEMIP, CEP112, CEP250, CERS6, CERT1, CFAP44, CFH, CFI, CFL1, CHD3, CHFR, CHID1, CHKA, CHMP3, CHN1, CHN2, CHRAC1, CHST11, CHSY1, CHURC1, CLCF1, CLCN5, CLDN1, CLDN2, CLIC4, CLIP4, CLN6, CLN8, CLNS1A, CLPB, CLSTN3, CMTM7, CNNM2, CNOT10, CNPY4, CNTLN, CNTN1, CNTNAP3, CNTNAP3B, COL4A5, COL5A2, COL6A1, COX16, COXFA4L2, CP, CPA4, CPD, CPE, CPEB4, CPLX2, CPM, CPOX, CPPED1, CPS1, CPVL, CREB3L2, CREB5, CREBBP, CRELD1, CRIM1, CRLS1, CRYM, CSGALNACT1, CSGALNACT2, CTC1, CTNNBL1, CTNND1, CTNND2, CUX1, CYB5R4, CYBRD1, CYFIP2, CYP1B1, CYP2B6, CYP2S1, CYP3A5, CYP4F11, DBN1, DCAF4, DCBLD2, DCDC1, DDRGK1, DDX59, DECR1, DEDD, DEFB1, DENND1A, DENND2B, DENND3, DENND4A, DEPTOR, DERA, DGKD, DGKH, DGUOK, DHRS1, DHRS3, DHRS4L2, DHRS7, DIPK1A, DLD, DLG4, DLGAP4, DMAC1, DMKN, DMTN, DNAJB11, DNHD1, DNPEP, DOCK8, DPY19L1, DPYSL2, DSCAML1, DTD1, DTL, DTX1, DYNC1LI1, DYRK1A, EBF1, EBI3, EBNA1BP2, ECE1, EDAR, EGR1, EGR2, EHBP1, EHD2, EHF, ELF4, ELK4, ELL2, ELMO2, EME1, EML4, ENDOD1, ENOX2, ENTPD6, EPB41L1, EPCAM, EPDR1, EPHB2, EPHX1, EPHX2, ERGIC1, ERGIC2, ERICH4, ERLIN1, ERMP1, ERN1, ERO1B, ERP44, EVL, EVPL, EXOC4, EXOSC5, F11R, F2RL2, FA2H, FABP1, FAF2, FAIM2, FAM117A, FAM131B, FAM13A, FAM149A, FAM167A, FAM169A, FAM81A, FANCI, FBLN1, FBLN5, FBN1, FBXO17, FBXO22, FBXW4, FCGBP, FDFT1, FDXR, FEM1B, FERMT1, FEZ2, FGD4, FGF2, FGL1, FHL2, FIZ1, FLNB, FLOT2, FLRT1, FMNL2, FMO5, FN1, FN3KRP, FNDC3A, FOSB, FOXN3, FOXP1, FRMD3, FSTL4, FURIN, FUS, FUT8, FYB1, GABRA5, GALM, GALNT1, GALNT10, GALNT14, GALNT6, GALNT7, GALNTL6, GAS2, GCNT2, GDA, GDAP1, GDPD5, GFPT1, GGA3, GGCX, GGH, GLCCI1, GLCE, GLI2, GLIS3, GLP2R, GLTP, GMDS, GMFB, GNB5, GNE, GNPAT, GNPTAB, GOLGA1, GOLGA4, GOSR1, GPATCH8, GPC6, GPCPD1, GPR35, GPR75, GPRIN3, GPT2, GPX3, GRAMD1A, GRAMD1B, GRB10, GRID1, GSDMB, GSK3B, GSN, GSTA1, GTF2A2, GTF3C4, GXYLT2, GYG2, H1-10, HADHB, HAT1, HAVCR1, HAX1, HDLBP, HEATR5A, HERPUD2, HGD, HHIPL2, HIBADH, HIBCH, HIP1, HIPK2, HIPK3, HK1, HLA-DMA, HLF, HM13, HMG20A, HNF1A, HNF1B, HNF4A, HS2ST1, HSBP1, HSD17B4, HSDL2, HSP90B1, HSPBP1, IDH2, IDS, IFITM10, IFNGR1, IFRD1, IFT57, IGF1R, IGF2BP1, IGFBP4, IGSF11, IGSF8, IL1R2, IL6R, ILKAP, IMMT, IMPA2, INPP5A, INSIG2, INSR, IP6K2, IQGAP2, ISG20, ITGA2, ITGA5, ITGAV, ITGB1, ITGB4, ITGB5, ITGB6, ITGB8, ITPKC, ITPR2, JADE1, JARID2, JCAD, JDP2, JPH3, JUP, KANK1, KATNAL2, KCNA2, KCNC4, KCNJ16, KCNK3, KCNK6, KCNMA1, KCNN4, KCNQ1, KCNT2, KCTD15, KDM5B, KIAA0319L, KIDINS220, KIF13B, KIF21B, KIF3C, KIFC2, KIRREL2, KLF13, KLF7, KNDC1, KREMEN1, KRT6B, KRT8, KRT80, KRT81, KRT86, KSR1, L3MBTL3, LAMA3, LAMB1, LANCL2, LARP1, LEF1, LGI3, LGMN, LGR6, LHFPL2, LIMA1, LIMCH1, LMTK2, LONP2, LOXL2, LPAR3, LPCAT4, LRFN1, LRFN3, LRP1, LRP5, LRRC20, LRRFIP1, LRRFIP2, LRRK2, LRRN2, LSM14A, LTBP1, LTBP4, LUC7L3, LY6E, LYSMD3, MAGED1, MAGI2, MAGI3, MAML2, MAML3, MAN1A1, MAN1C1, MAN2A1, MANBAL, MAP1B, MAP2, MAP2K6, MAP3K14, MAP4K4, MAPK14, MAPT, MARK2, MAST4, MB, MCCC2, MCF2L, MCM8, MCRS1, MCU, MECOM, MECP2, MED1, MEGF6, MEGF8, MESD, METTL9, MEX3A, MGAM, MGAT5, MGLL, MGRN1, MIA2, MICU1, MID1, MIGA1, MINDY2, MINK1, MIOS, MKKS, MLLT3, MMD, MORC4, MPRIP, MPZ, MRPL21, MRPL33, MRPL48, MRTFA, MSL1, MSRA, MSRB3, MTA2, MTMR3, MTMR4, MTOR, MTREX, MYCBP2, MYEOV, MYH10, MYLK, MYO10, MYO18A, MYO1A, MYO1B, MYO1D, MYO5C, MYO7B, MYO9B, NAA20, NAB1, NACA, NACC2, NAGK, NAP1L1, NAV2, NCALD, NCAPD2, NCAPG2, NCK2, NCKAP5L, NCOA2, NCOA3, NCOA5, NCOR2, NDFIP1, NDRG1, NDUFA9, NDUFAF8, NDUFB2, NEB, NEDD4, NEDD9, NEMP2, NEO1, NETO2, NFE2, NGRN, NIBAN1, NID2, NKIRAS1, NMD3, NOC3L, NOSTRIN, NPHP4, NR2F2, NR3C1, NR4A2, NRBP1, NRCAM, NSDHL, NSF, NSMAF, NSMCE1, NSRP1, NTAQ1, NTRK3, NUBP1, NUCB1, NUCB2, NUTF2, NXN, OAS3, OLFML2A, OPA3, OPRL1, OR51E2, OS9, OSBPL3, OSBPL6, OVOL2, OXSR1, P3H2, P4HA3, PABIR1, PAFAH1B1, PAIP1, PAIP2B, PALMD, PANK2, PAPOLA, PAPPA, PARN, PARP1, PARP12, PARP14, PARP9, PASK, PBX1, PC, PCCA, PCCB, PCDH9, PCDHA2, PCLO, PCMTD1, PCSK6, PDCD6, PDE11A, PDE1A, PDE7B, PDIA5, PDIA6, PDSS2, PEA15, PELI1, PEMT, PEX11A, PFAS, PFKFB3, PGM2L1, PHC1, PHC2, PHF2, PHKA1, PHKB, PIEZO2, PIGN, PIK3C2B, PIP4K2B, PIR, PITPNA, PKLR, PKP2, PKP4, PLA2G4A, PLA2R1, PLAGL2, PLCG1, PLEKHA2, PLEKHG2, PLEKHM1, PLEKHO2, PLIN1, PLOD2, PLXNC1, PMEPA1, PMVK, PNN, PNO1, PNPLA7, POF1B, POFUT1, POLN, POLQ, POLR2A, PON2, PON3, POP1, POT1, PPA2, PPARG, PPFIBP2, PPHLN1, PPM1G, PPM1H, PPP1R12B, PPP1R15A, PPP1R16B, PPP2CB, PPP2R5A, PRCP, PRDM11, PREB, PREPL, PREX1, PRIM1, PRIMA1, PRKAR1B, PRKCG, PRKCH, PRKD3, PRKG2, PRP4K, PRPF38B, PRPSAP2, PRRC2B, PRRG1, PSMA1, PSMD12, PSMD8, PTMS, PTPN11, PTPN13, PTPN21, PTPN9, PTPRG, PTPRJ, PTPRM, PTPRN2, PYGB, RAB10, RAB11FIP5, RAB13, RAB27A, RAB30, RAB31, RAB3GAP2, RAB8B, RALA, RALB, RALGAPA1, RALGAPA2, RALY, RAP1B, RAPGEF1, RAPH1, RARG, RASA3, RASAL1, RASEF, RASSF3, RBFOX3, RBKS, RBM23, RCN1, RDH10, RELB, REPS2, RERG, RET, RETSAT, REV3L, RFFL, RGS16, RHBDL3, RHOBTB1, RHOQ, RHPN2, RIC8B, RICTOR, RIGI, RIMKLB, RIMS4, RIN2, RIPK2, RNF19A, RNF220, RNF38, RNF43, ROCK2, RORC, RPH3AL, RPL27, RPL27A, RPL28, RPL37A, RPL41, RPN2, RPS16, RPS27A, RPS4X, RPS8, RPTOR, RRM1, RYK, S100PBP, SACK1A, SAMD4A, SAMD4B, SAP30L, SAR1B, SARM1, SCARB1, SCN1B, SCN9A, SCNN1A, SCP2, SDCBP2, SDSL, SELENOP, SELL, SEMA3A, SEMA4A, SEMA4G, SERINC5, SET, SETX, SFRP1, SFRP4, SGPP2, SH2D4A, SH3BP5, SH3GLB1, SH3PXD2B, SH3TC2, SHROOM2, SINHCAF, SIPA1L3, SIRPA, SKAP2, SLAIN1, SLC13A2, SLC16A2, SLC16A5, SLC16A7, SLC1A1, SLC1A2, SLC1A4, SLC20A2, SLC23A1, SLC23A2, SLC24A1, SLC25A37, SLC2A1, SLC30A3, SLC38A1, SLC38A12, SLC39A10, SLC39A11, SLC39A8, SLC41A2, SLC44A1, SLC45A1, SLC45A4, SLC47A1, SLC4A7, SLC4A8, SLC5A11, SLC6A16, SLC7A2, SLC7A6, SLC7A7, SLC7A9, SLC9A3, SLC9A8, SLCO3A1, SLK, SLMAP, SMAD3, SMAD6, SMAD9, SMARCA1, SMARCD1, SMG9, SMOC1, SMTN, SND1, SNED1, SNRNP25, SNRNP27, SNTB1, SNX1, SNX30, SOAT1, SORL1, SP2, SP5, SPAG1, SPAST, SPCS2, SPDEF, SPECC1, SPIDR, SPINDOC, SPTBN1, SPTBN4, SPTLC3, SPTSSA, SPTSSB, SRP9, SRRT, SSH2, ST3GAL1, ST6GAL1, STAG2, STARD13, STAT1, STEAP2, STK17A, STK35, STK39, STOM, STT3B, STX3, STXBP4, SULF2, SUMF1, SUMO2, SUPT4H1, SVEP1, SWI5, SYNDIG1, SYT1, SYT13, SYTL5, SYVN1, TACC1, TAF1, TAF15, TANC2, TARBP1, TBC1D2B, TBCD, TBKBP1, TBXAS1, TCEA1, TCF12, TCF7, TCF7L1, TDRP, TEAD2, TFDP1, TFPI, TGFB1, TGFBI, THBD, THBS3, THSD4, THSD7A, TJP1, TLE1, TLK1, TLL1, TLR1, TM9SF3, TMED7, TMED8, TMEM106B, TMEM131, TMEM160, TMEM229B, TMEM41B, TMEM45A, TMEM45B, TMEM67, TMEM8B, TMEM94, TMOD2, TMOD3, TNC, TNFRSF10B, TNNT1, TNPO3, TNRC6C, TNS3, TOP1MT, TOP2B, TPD52L1, TPM1, TRAF3IP2, TRAPPC9, TRIM24, TRIM25, TRIM31, TRIM5, TRIM67, TRIM9, TRIO, TRPM4, TRPM6, TSEN15, TSFM, TSKU, TSPAN14, TSPAN17, TSPAN9, TTC13, TTC3, TTC9, TTLL3, TTLL5, TUB, TUBA1A, TXNRD1, U2AF2, UBA2, UBAC2, UBAP2L, UBASH3B, UBE2D2, UBE2H, UBE2Q2, UBN1, UBTF, UBXN2A, UCHL1, UCK2, UCP2, UGT1A7, ULK4, UNC5B, UNC5D, UPK1B, USP31, VANGL2, VARS2, VASP, VCL, VCP, VDR, VMP1, VOPP1, VPS37B, VPS41, VPS45, VPS54, WDR19, WDR55, WHRN, WNK1, WWC1, WWC2, WWTR1, XDH, XPO4, XPR1, XRCC5, YKT6, YPEL2, ZC3H8, ZDBF2, ZDHHC13, ZDHHC14, ZFHX3, ZHX2, ZHX3, ZMIZ1, ZMYND8, ZNF143, ZNF146, ZNF428, ZNF503, ZNF511, ZNF592, ZNF618, ZNF664, ZNF672, ZNF704, ZNF765, ZNRF3, ZZEF1
